Paper: PMC5890280
Source: Rummagene, which extracts columns of genes from supplementary tables. Genes are given as human symbols even where the study used another organism, and not in the table's order.

Column: 41598_2018_Article_24121.nxml--Gene_Symbol
Caption: The cytoskeleton-related proteins ezrin and desmoplakin, and perioxiredoxins 2 and **3**  Effect of storage on the expression of some proteins associated with RPE-specific functions. Fold change represents changes in cells stored for three days compared to control cellsRPE65RLBP1 (CRALBP)TYRPMELTYRP1TYRP2MFGE8ZO-1OCLNKRT18
Genes (9): DCT, KRT18, MFGE8, OCLN, PMEL, RPE65, TJP1, TYR, TYRP1
